Source: Rummagene, which extracts columns of genes from supplementary tables. Genes are given as human symbols even where the study used another organism, and not in the table's order.

Genes (14): ACACB ADORA2A FLT3 FLT4 GCK JAK1 KDR MAPKAPK2 MTOR PDGFRB PIK3CA PIK3CG SCD TACR2
Column: tvst-11-12-8.pdf-5-CSF1R

Paper: PMC9749868
